Paper: PMC10321285
Gene lists read by software from the paper's tables and supplementary files (Rummagene). Names were converted to human gene symbols, whatever the organism studied; row order is not kept.

Column: ijbsv19p3128s3.xlsx-Sheet1-Gene_symbol
Caption: Supplementary table 2: Final Sex Differentiation Genes  Click here for additional data file
Genes (110): ACVR1B, ACVR2A, ADAMTS1, ADCYAP1, AGO4, AKR1C3, ANKRD7, AR, ARID4A, ARID4B, ARID5B, ASPM, ATRX, AXL, BCL2, BCL2L11, BCL2L2, BMPR1A, BMPR1B, BRIP1, CBL, CCND1, COL9A3, CSDE1, CTNNA1, CTNNB1, CTSV, DACH1, DHH, DMRT1, EIF2B5, ESR1, FANCA, FGF10, FGF8, FGF9, FKBP4, FNDC3A, FOXC1, FOXO3, GATA3, GATA4, GATA6, HMGB2, HSD17B4, IDH1, IMMP2L, INHBA, INSR, KIF18A, KIT, KITLG, KLHL32, KMT2B, LGR4, LHB, LHX1, LRP2, MAMLD1, MAP3K4, MERTK, MMP14, MSH2, NASP, NKX3-1, NOS3, NR5A1, NRIP1, NUDT1, NUP107, PATZ1, PDGFRA, PDGFRB, PGR, PITX2, PLEKHA1, PRDX4, PTPRN, RARA, RNF38, ROBO2, ROR2, RRM1, SDC1, SEMA3A, SF1, SFRP1, SFRP2, SGPL1, SHH, SIX4, SLIT2, SLIT3, SMAD4, SOX8, SOX9, STAT5B, TAF4, TEX11, TFAP2C, TGFBR1, TIPARP, TMF1, TP63, VEGFA, VGF, WNT5A, WT1, ZFPM2, ZNF830

Column: ijbsv19p3128s2.xlsx-Sheet1-Human_Symbol
Caption: Supplementary table 1: Final Collection of Imprinted Genes  Click here for additional data file
Genes (408): ABCC9, ABCG8, ACCS, ACD, ACOT11, ACTL10, ACTN1, ADAM23, ADAMTS16, ADAMTS2, ADTRP, AGBL3, AGO1, AGO2, AIFM2, ALDH1L1, ALKBH3, AMPD3, ANO1, ANO8, APBA1, AQP1, ARID1B, ART5, ARVCF, ASB4, ASCL2, ATP10A, ATP5MK, B3GNT2, B4GALNT4, BAG3, BBX, BCL2L1, BEGAIN, BLCAP, BMP7, BMP8B, BTNL2, C6orf118, C6orf47, C9orf85, CACNA1A, CACNA1C, CACNA1E, CACNA1I, CALCR, CASD1, CBR1, CCDC40, CCDC71L, CCDC85A, CD81, CD83, CDH15, CDH18, CDK4, CDKN1C, CELF4, CFAP46, CHMP2A, CHRAC1, CHST8, CLDN23, CLEC3A, CMKLR2, CMTM1, COBL, COL9A3, COMMD1, COPG2, COPS9, COX4I2, CPA4, CPXM2, CRYBG1, CSF2, CST1, CTNNA3, CTSH, CUL7, CYP1B1, CYP24A1, CYP2J2, DACT2, DCN, DDC, DENND3, DGCR6, DGCR6L, DHCR7, DIO3, DIRAS3, DLEU7, DLGAP2, DLK1, DLX5, DNAH7, DNMT1, DSCAM, DVL1, DYNC1H1, E2F3, E2F7, EDN3, EEF1B2, EFCC1, EGFL7, ENC1, EPAS1, ERAP2, ETV6, EVX1, EXD3, FAM149A, FAM174B, FAM50B, FASTK, FBRSL1, FDX2, FERMT2, FGF12, FGF14, FGFRL1, FKBP6, FOXF1, FOXG1, FRAT1, FRG1, FUCA1, GAB1, GABRA5, GABRB3, GABRG3, GALNT6, GAREM1, GASK1B, GATA3, GATM, GDAP1L1, GFI1, GLI3, GLIS3, GNAI3, GNAS, GNG7, GPR78, GPT, GRAMD1B, GRB10, GRID2, H2BC26, HECW1, HERC3, HES1, HM13, HNF1A, HOXA11, HOXA2, HOXA3, HOXA4, HOXA5, HOXB2, HOXB3, HOXC4, HOXC9, HSPA6, HTR2A, HTRA3, ICA1L, ICAM1, ID1, IFITM1, IFITM10, IGF2, IGF2R, IL12RB2, IL6, IMPACT, INPP5F, INS, IRF7, ISM1, ITGA8, JADE1, JMJD1C, KBTBD3, KCNK9, KCNQ1, KIAA1614, KIF25, KLF14, KLHDC10, KLHL1, L3MBTL1, LDB1, LILRB4, LIN28A, LIN28B, LMX1B, LPAR6, LRRK1, LRRTM1, LSP1, LY6D, MAFB, MAGEL2, MAGI2, MAPK8IP1, MBNL2, MCCC1, MCTS2, MDGA1, MELTF, MEST, MOCS1, MPC1, MR1, MRAP2, MRGBP, MRPL44, MZF1, N4BP2L1, NAA60, NAP1L4, NAP1L5, NAPRT, NAV2, NDN, NGF, NHLRC1, NKAIN3, NKX6-2, NLGN2, NLRP2, NNAT, NPAP1, NPEPL1, NTM, NUDT12, OBSCN, OPCML, OR11L1, OSBPL5, OTX1, OTX2, OVCH2, PACRG, PAK1, PAOX, PAX8, PCDHB12, PCK2, PCMT1, PDE10A, PDE4D, PDE6B, PDGFB, PDK4, PDPR, PEG10, PEG3, PEX10, PHACTR2, PHPT1, PIERCE1, PKIA, PKP3, PLAGL1, PLG, PLPP2, PON1, PON2, PON3, PPP1R9A, PPP2R5C, PRDM16, PRIM2, PRKAG2, PRKN, PRMT2, PROSER2, PRR20E, PSCA, PTCHD3, PTK2B, PTPN14, PURG, PXDC1, QKI, QPCT, R3HCC1, RAB1B, RAB7A, RAPGEF5, RASGRF1, RB1, RBL2, RBMS1, RBP2, RBP5, RHOBTB3, RNF141, RNF144B, RPL22, RTL1, RUNX1, RYR3, S1PR2, SALL1, SCIN, SDHD, SEPTIN4, SFMBT2, SFRP2, SGK2, SH3BP2, SH3GL3, SIAH1, SIM2, SLC22A2, SLC22A3, SLC38A1, SLC38A2, SLC38A4, SLC4A2, SLC4A7, SLC67A1, SLC9A7, SMOC1, SMOC2, SNRPN, SNU13, SNURF, SNX14, SOX21, SOX8, SPA17, SPATA31D1, SPHKAP, SPON2, ST8SIA1, STX16, STX6, SVOPL, TBC1D12, TFPI2, TGFB1, TGFB1I1, TH, THAP3, THBS2, THSD7A, THUMPD2, TIGAR, TIGD1, TLE3, TMEM174, TMEM247, TMEM255B, TMEM52, TMEM60, TMEM88, TP53, TP73, TPX2, TRAPPC9, TRPM5, TSGA13, TSHZ3, TSPAN32, TSSC4, UBE3A, USB1, USP29, USP4, UTS2, UVSSA, VAX2, VENTX, VSTM5, VWA2, WARS1, WIF1, WNK4, WRAP73, WT1, ZC3H12C, ZCCHC13, ZDBF2, ZFAT, ZFP36L2, ZFP64, ZFP90, ZHX3, ZIC1, ZIM2, ZIM3, ZNF215, ZNF225, ZNF229, ZNF264, ZNF331, ZNF354C, ZNF385D, ZNF396, ZNF597, ZNF714

Column: ijbsv19p3128s2.xlsx-Sheet1-Gene
Caption: Supplementary table 1: Final Collection of Imprinted Genes  Click here for additional data file
Genes (322): ABCC9, ABCG8, ACCS, ACD, ACOT11, ACTL10, ADAMTS16, ADTRP, AGBL3, AGO1, AIFM2, ALDH1L1, ALKBH3, AMPD3, ANO1, ANO8, APBA1, ART5, ARVCF, ASB4, ASCL2, ATP10A, ATP5MK, AXL, B4GALNT4, BEGAIN, BLCAP, BMP8B, BTNL2, C6orf47, C9orf85, CACNA1A, CACNA1C, CACNA1E, CALCR, CASD1, CBR1, CCDC71L, CCDC85A, CD81, CD83, CDH18, CDK4, CDKN1C, CELF4, CFAP46, CHMP2A, CHST8, CLDN23, CLEC3A, CMKLR2, CMTM1, COBL, COL9A3, COMMD1, COPG2, COPS9, CPA4, CPXM2, CSF2, CST1, CTNNA3, CUL7, CYP1B1, CYP24A1, CYP2J2, DCN, DDC, DENND3, DGCR6, DGCR6L, DHCR7, DIO3, DIRAS3, DLEU7, DLGAP2, DLK1, DLX5, DNAH7, DNMT1, DSCAM, DVL1, E2F7, EFCC1, EGFL7, ERAP2, EVX1, EXD3, FAM149A, FAM174B, FAM50B, FASTK, FBRSL1, FDX2, FERMT2, FGF12, FGF14, FGFRL1, FOXF1, FOXG1, FRG1, FUCA1, GAB1, GABRA5, GABRB3, GABRG3, GAREM1, GATA3, GATM, GDAP1L1, GFI1, GLI3, GLIS3, GNAS, GNG7, GPR78, GPT, GRB10, GRID2, H2BC26, HECW1, HES1, HM13, HNF1A, HOXA11, HOXA2, HOXA3, HOXA4, HOXA5, HOXB2, HOXB3, HOXC4, HOXC9, HSPA6, HTR2A, ICA1L, ICAM1, IFITM1, IGF2, IGF2R, IL12RB2, IMPACT, INS, IRF7, ISM1, ITGA8, JMJD1C, KBTBD3, KCNK9, KCNQ1, KIF25, KLF14, KLHDC10, KLHL1, L3MBTL1, LDB1, LILRB4, LIN28B, LMX1B, LPAR6, LRRK1, LRRTM1, LY6D, MAGEL2, MAGI2, MAPK8IP1, MCCC1, MCTS2, MDGA1, MELTF, MEST, MKRN3, MOCS1, MPC1, MRAP2, MRGBP, MRPL44, MZF1, N4BP2L1, NAA60, NAP1L4, NAP1L5, NAPRT, NAV2, NDN, NKAIN3, NKX6-2, NLGN2, NLRP2, NNAT, NPAP1, NTM, NUDT12, OBSCN, OPCML, OR11L1, OSBPL5, OTX1, OVCH2, PAK1, PAOX, PAX8, PCK2, PDE6B, PDK4, PDPR, PEG10, PEG3, PEX10, PHPT1, PIERCE1, PKIA, PKP3, PLAGL1, PLG, PLPP2, PON1, PON2, PON3, PPP1R9A, PRDM16, PRIM2, PRKAG2, PRMT2, PROSER2, PSCA, PTCHD3, PTK2B, PTPN14, PURG, PXDC1, R3HCC1, RAB1B, RAB7A, RAPGEF5, RASGRF1, RB1, RBP5, RHOBTB3, RNF141, RNF144B, RPL22, RTL1, RYR3, S1PR2, SALL1, SCIN, SDHD, SEPTIN4, SFMBT2, SFRP2, SGCE, SGK2, SH3BP2, SIAH1, SIM2, SLC38A4, SLC4A2, SLC4A7, SLC67A1, SLC9A7, SMOC1, SNRPN, SNU13, SNURF, SOX8, SPA17, SPHKAP, SPON2, ST8SIA1, SVOPL, TFPI2, TH, THAP3, THSD7A, THUMPD2, TIGAR, TIGD1, TMEM247, TMEM255B, TMEM52, TMEM60, TMEM88, TP53, TP73, TRAPPC9, TRPM5, TSHZ3, TSPAN32, TSSC4, UBE3A, USB1, USP29, USP4, UTS2, UVSSA, VAX2, VENTX, VSTM5, VWA2, WIF1, WRAP73, WT1, ZC3H12C, ZDBF2, ZFAT, ZFP36L2, ZFP90, ZHX3, ZIC1, ZIM2, ZIM3, ZNF215, ZNF225, ZNF229, ZNF264, ZNF331, ZNF354C, ZNF385D, ZNF396, ZNF597, ZNF714
